Paper: PMC9846370
Gene lists read by software from the paper's tables and supplementary files (Rummagene). Names were converted to human gene symbols, whatever the organism studied; row order is not kept.

Column: fnmol-15-1076799.nxml--Peptide_Protein
Caption: of NPs and NPRs in mice and the resultant specific phenotypes are presented in **Table 1**  Nomenclature, distribution, and gene-knockout phenotypes of natriuretic peptides and their specific receptorsANPBNPCNPGuanylinUroguanylinGC-A/ NPRAGC-B/NPRBNPRCGC-C
Genes (5): CNP, GUCY2C, NPPA, NPPB, NPR3
